Paper: PMC6205221
Gene lists read by software from the paper's tables and supplementary files (Rummagene). Names were converted to human gene symbols, whatever the organism studied; row order is not kept.

Column: v1.xml-Table_1-Human_Name_1
Genes (13): CENPH CENPI CENPK CENPL CENPN CENPP CENPQ CENPS CENPT CENPW CENPX KNL1 NDC80
